Paper: PMC5062749 (part 2 of 6)
Source: Rummagene, which extracts columns of genes from supplementary tables. Genes are given as human symbols even where the study used another organism, and not in the table's order.

Column: Table2.XLSX-Dorsolateral_Prefrontal_Cortex-Ensembl
Genes (170): ABCA12, ACTG1, ACVR1B, ADGRF5, ADH1B, AKAP17A, ALB, ALOX12, AP1S1, APEX1, ARHGAP25, ASAP3, ASIC1, ASMTL, ATP2C1, ATP5IF1, ATP7B, BAZ2A, BCAM, BDKRB2, BMP4, BTG4, C1orf116, CALD1, CAMSAP1, CAPN6, CCN3, CCN4, CCNG2, CDC14A, CDC25C, CEACAM1, CENPS-CORT, CFHR2, CFTR, CHMP2B, CLEC2B, CLIC4, COL4A3, CORT, CRLF2, CSPG5, CTDSP2, CTDSPL, CTNND2, CTTN, CXCR4, CYP4A11, CYP4A22, DEGS1, DNAJB1, DPYSL4, EFHC2, EMCN, EMP1, EMP3, EPAS1, FGFR1, FOXF2, GADD45B, GM2A, GNAL, GNAZ, GSE1, GSTA4, GUCY2C, HAPLN1, HMGN4, HMOX1, HNRNPA0, HSPA6, HSPB1, ICAM2, IFI27, IL1R2, ILF3, IMPA2, ITCH, IVNS1ABP, JMJD6, KDM2A, KDM6A, KIF2C, KIR2DL4, KLHL21, KRT14, LPIN1, MAGEF1, MAGEH1, MATN3, MCL1, MKNK2, MLLT11, MR1, MS4A2, MTMR4, MYL6B, MYO7A, NCOA3, NME8, NUDT18, NUP98, OR1E1, PAFAH2, PAIP1, PASK, PAX2, PAX8, PDLIM5, PDZK1, PI15, PIN4, PLOD1, PLPPR3, PNPLA4, PON3, PPP2R1B, PRAF2, PRKCH, PSPN, PTPN20, PUS3, R3HCC1, RAC2, RALGPS1, RBFOX2, RBMS1, RFC5, RFPL2, RFPL3, RIMS2, SEC61G, SELP, SERBP1, SESN3, SET, SFN, SLC25A21, SLC25A6, SMARCA4, SPR, SPRR1B, SRGN, STC2, STOM, TCN2, TEAD4, TENT5A, TH, TM4SF4, TNFRSF25, TNMD, TOX3, TPD52L1, TPP1, TSPYL5, TUBA1A, TUBA1B, TUBA1C, TUBB2A, TULP2, TWIST1, UPF3A, USP7, VIL1, VNN2, WSB1, WWTR1, ZKSCAN8, ZRSR2

Column: Table2.XLSX-Dorsolateral_Prefrontal_Cortex-Symbol
Genes (168): ABCA12, ACTG1, ACVR1B, ADGRF5, ADH1B, AKAP17A, ALB, ALOX12, AP1S1, APEX1, ARHGAP25, ASAP3, ASIC1, ASMTL, ATP2C1, ATP5IF1, ATP7B, BAZ2A, BCAM, BDKRB2, BMP4, BTG4, C1orf116, CALD1, CAMSAP1, CAPN6, CCN4, CCNG2, CDC14A, CDC25C, CEACAM1, CENPS-CORT, CFHR2, CFTR, CHMP2B, CLEC2B, CLIC4, COL4A3, CORT, CRLF2, CSPG5, CTDSP2, CTDSPL, CTNND2, CTTN, CXCR4, CYP4A11, CYP4A22, DEGS1, DNAJB1, DPYSL4, EFHC2, EMCN, EMP1, EMP3, EPAS1, FGFR1, FOXF2, GADD45B, GM2A, GNAL, GNAZ, GSE1, GSTA4, GUCY2C, HAPLN1, HMGN4, HMOX1, HNRNPA0, HSPA6, HSPB1, ICAM2, IFI27, IL1R2, ILF3, IMPA2, ITCH, IVNS1ABP, JMJD6, KDM2A, KDM6A, KIF2C, KIR2DL4, KLHL21, KRT14, LPIN1, MAGEF1, MAGEH1, MATN3, MCL1, MKNK2, MLLT11, MR1, MS4A2, MTMR4, MYL6B, MYO7A, NCOA3, NME8, NUDT18, NUP98, OR1E1, PAFAH2, PAIP1, PASK, PAX2, PAX8, PDLIM5, PDZK1, PI15, PIN4, PLOD1, PNPLA4, PON3, PPP2R1B, PRAF2, PRKCH, PSPN, PTPN20, PUS3, R3HCC1, RAC2, RALGPS1, RBFOX2, RBMS1, RFC5, RFPL2, RFPL3, RIMS2, SEC61G, SELP, SERBP1, SESN3, SET, SFN, SLC25A21, SLC25A6, SMARCA4, SPR, SPRR1B, SRGN, STC2, STOM, TCN2, TEAD4, TENT5A, TH, TM4SF4, TNFRSF25, TNMD, TOX3, TPD52L1, TPP1, TSPYL5, TUBA1A, TUBA1B, TUBA1C, TUBB2A, TULP2, TWIST1, UPF3A, USP7, VIL1, VNN2, WSB1, WWTR1, ZKSCAN8, ZRSR2

Column: Table2.XLSX-Frontal_Cortex-Ensembl; Table2.XLSX-Frontal_Cortex-Symbol
Genes (21): ACAT2, ASMTL, CD99, DDX3X, DHRSX, EIF2S3, GTPBP6, KDM6A, NLRP2, PCDH11X, PLCXD1, PPP2R3B, PUDP, RPS4X, SMIM24, SPESP1, STS, TAX1BP1, ZBED1, ZFX, ZRSR2

Column: Table2.XLSX-Hippocampus-Ensembl
Genes (178): A2M, ABCB1, ABCG2, ABL1, ADGRF5, ADGRL4, ADRA1D, ANXA3, ARHGAP29, ASMTL, ATF2, ATL3, BAZ1A, BBS9, C3orf62, C4orf50, CASP6, CAV1, CAV2, CD163, CD34, CD55, CD99, CDK2AP2, CELF5, CFI, CHP1, CLEC2B, COL4A5, CREM, CSPG4, CTBP2, CYYR1, DCN, DRAM1, DSE, ECI2, EEF1D, EGFLAM, EHD2, EIF1AX, EIF5B, EMCN, EMP2, ENPP6, EPB41L3, FABP3, FAM107A, FBXW11, FGF12, FGF2, FLT1, GABARAPL1, GAP43, GBP2, GIMAP6, GIMAP7, GJA4, GNAS, GNG11, GNG3, GPNMB, GPR4, GUCY1B1, H1-2, HADHA, HINT1, HLA-B, HLA-F, HLA-G, HMCN1, HSD17B10, ICAM2, IFI27, IFITM1, IFITM2, IFITM3, IGF1, IL10RB, IL6R, ITGB5, ITSN2, JMJD6, KCNAB1, KCNH3, KCNT1, KDM1A, LAMC1, LGALS3, LRP10, LYZ, MAP1B, MARVELD2, MATCAP1, MBOAT1, MECR, MGST2, MLLT11, MMRN2, MYL12A, NDRG3, NEFH, NEFL, NEFM, NNAT, NPY, NQO1, NRXN1, NSG1, NT5DC3, OFD1, OPRL1, OXCT1, PAFAH1B1, PAPSS2, PCMT1, PDLIM1, PDLIM5, PECAM1, PHLDA2, PIK3R3, PLAT, PLIN3, PLPPR5, PNPLA4, PODXL, POP5, PPP1R3B, PPP2R1A, PREPL, PRKAG2, PRKAR1A, PSMB9, PUDP, RAB13, RBFOX3, RBPMS2, REEP3, RFK, RPS4X, S100A8, SDF2L1, SERINC3, SERPINB1, SERTAD2, SLC16A1, SLC2A1, SLC5A6, SNAP25, SOAT1, SP110, SST, ST6GALNAC3, STK10, STMN2, SUCLG2, SYT1, SYT16, TFPI, TFRC, TIE1, TMEM130, TNFSF10, TRIM5, TTC7B, TUBA1A, TUBA1B, TVP23A, UACA, UBE2D4, UCHL1, UNC80, VSNL1, VWF, YWHAZ, ZBED1, ZNF417, ZRSR2

Column: Table2.XLSX-Hippocampus-Symbol
Genes (176): A2M, ABCB1, ABCG2, ABL1, ADGRF5, ADGRL4, ADRA1D, ANXA3, ARHGAP29, ASMTL, ATF2, ATL3, BAZ1A, BBS9, C3orf62, C4orf50, CASP6, CAV1, CAV2, CD163, CD34, CD55, CD99, CDK2AP2, CELF5, CFI, CHP1, CLEC2B, COL4A5, CREM, CSPG4, CTBP2, CYYR1, DCN, DRAM1, DSE, ECI2, EEF1D, EGFLAM, EHD2, EIF1AX, EIF5B, EMCN, EMP2, ENPP6, EPB41L3, FABP3, FAM107A, FBXW11, FGF12, FGF2, FLT1, GABARAPL1, GAP43, GBP2, GIMAP6, GIMAP7, GJA4, GNAS, GNG11, GNG3, GPNMB, GPR4, GUCY1B1, H1-2, HADHA, HINT1, HLA-B, HLA-F, HLA-G, HMCN1, HSD17B10, ICAM2, IFI27, IFITM1, IFITM2, IFITM3, IGF1, IL10RB, IL6R, ITGB5, ITSN2, JMJD6, KCNAB1, KCNH3, KCNT1, KDM1A, LAMC1, LGALS3, LRP10, LYZ, MAP1B, MARVELD2, MATCAP1, MBOAT1, MECR, MGST2, MLLT11, MMRN2, MYL12A, NDRG3, NEFH, NEFL, NEFM, NNAT, NPY, NQO1, NRXN1, NT5DC3, OFD1, OPRL1, OXCT1, PAFAH1B1, PAPSS2, PCMT1, PDLIM1, PDLIM5, PECAM1, PHLDA2, PIK3R3, PLAT, PLIN3, PNPLA4, PODXL, POP5, PPP1R3B, PPP2R1A, PREPL, PRKAG2, PRKAR1A, PSMB9, PUDP, RAB13, RBFOX3, RBPMS2, REEP3, RFK, RPS4X, S100A8, SDF2L1, SERINC3, SERPINB1, SERTAD2, SLC16A1, SLC2A1, SLC5A6, SNAP25, SOAT1, SP110, SST, ST6GALNAC3, STK10, STMN2, SUCLG2, SYT1, SYT16, TFPI, TFRC, TIE1, TMEM130, TNFSF10, TRIM5, TTC7B, TUBA1A, TUBA1B, TVP23A, UACA, UBE2D4, UCHL1, UNC80, VSNL1, VWF, YWHAZ, ZBED1, ZNF417, ZRSR2

Column: Table2.XLSX-Colon-Ensembl
Genes (149): ADAP1, ADD3, AKAP7, ANAPC5, ANK1, ANXA7, ARHGAP9, ARSL, ASMTL, ATG4B, ATP5ME, CAMK1D, CAPRIN1, CCDC126, CCL28, CD99, CEBPZOS, CEP20, CGN, CHMP1B, COL5A1, COQ7, COX19, CPD, CRKL, CSHL1, DAZAP2, DGAT2, DPY30, DRAM2, EIF1AX, EMC4, ERLEC1, EXOSC3, FBXO32, FBXW11, FCHO2, FERMT1, FIGN, FLOT1, FRZB, FYTTD1, G3BP2, GAB1, GART, GFM2, GGT1, GGTLC2, GIGYF2, GLUL, GNS, GPAM, H3-3A, HBA1, HBA2, HBG1, HBG2, HHIP, HLA-DRB1, HSPA8, HSPA9, IGF1, IRF2BP2, JUND, KCNE3, KCNJ5, KITLG, LACTB, LAD1, LRATD1, LRBA, LYNX1, MAGED2, MAP4K5, MAPK1, MCTP2, MDH2, MFAP5, MPEG1, MPZL2, MRS2, MS4A7, MTMR1, NAV1, NEDD4L, NFATC2IP, NPR1, NSD3, NUS1, OMA1, PAM, PDS5A, PGM2, PITPNA, PLPP5, PLXDC2, PNPLA4, PUM1, RAB11A, RAB5A, RALBP1, RAMAC, RAMACL, RARS2, RBM27, RDH10, REG4, RHBDL2, RIOK3, RPA1, RPE, RPL13A, RPL4, RPL7A, RPS3A, RPS4X, SAA1, SAA2, SCARB2, SEPTIN11, SLC6A20, SLITRK6, SMAD2, SNAP23, SRSF8, SRSF9, SYNPO2, TIAL1, TMED7, TNFRSF21, TPT1, TRA2B, TRIM44, TSPAN6, TUG1, UBE2F, UEVLD, UQCRB, USP3, UTP14C, VAMP3, VCAN, VSTM2A, WAPL, WASHC1, WBP11, XRN2, YME1L1, ZC3H7A

Column: Table2.XLSX-Colon-Symbol
Genes (150): ADAP1, ADD3, AKAP7, ANAPC5, ANK1, ANXA7, ARHGAP9, ARSL, ASMTL, ATG4B, ATP5ME, CAMK1D, CAPRIN1, CCDC126, CCL28, CD99, CEBPZOS, CEP20, CGN, CHMP1B, CHN2, COL5A1, COQ7, COX19, CPD, CRKL, CSHL1, DAZAP2, DGAT2, DPY30, DRAM2, EIF1AX, EMC4, ERLEC1, EXOSC3, FBXO32, FBXW11, FCHO2, FERMT1, FIGN, FLOT1, FRZB, FYTTD1, G3BP2, GAB1, GART, GFM2, GGT1, GGTLC2, GIGYF2, GLUL, GNS, GPAM, H3-3A, HBA1, HBA2, HBG1, HBG2, HHIP, HLA-DRB1, HSPA8, HSPA9, IGF1, IRF2BP2, JUND, KCNE3, KCNJ5, KITLG, LACTB, LAD1, LRATD1, LRBA, LYNX1, MAGED2, MAP4K5, MAPK1, MCTP2, MDH2, MFAP5, MPEG1, MPZL2, MRS2, MS4A7, MTMR1, NAV1, NEDD4L, NFATC2IP, NPR1, NSD3, NUS1, OMA1, PAM, PDS5A, PGM2, PITPNA, PLGLB2, PLPP5, PLXDC2, PNPLA4, PUM1, RAB11A, RAB5A, RALBP1, RAMAC, RAMACL, RARS2, RBM27, RDH10, REG4, RHBDL2, RIOK3, RPA1, RPE, RPL13A, RPL4, RPL7A, RPS3A, RPS4X, SAA1, SAA2, SCARB2, SLC6A20, SLITRK6, SMAD2, SNAP23, SRSF8, SRSF9, SYNPO2, TIAL1, TMED7, TNFRSF21, TPT1, TRA2B, TRIM44, TSPAN6, TUG1, UBE2F, UEVLD, UQCRB, USP3, UTP14C, VAMP3, VCAN, VSTM2A, WAPL, WASHC1, WBP11, XRN2, YME1L1, ZC3H7A

Column: Table2.XLSX-Heart-Ensembl
Genes (226): ABCE1, ABHD1, ACADL, ACKR5, ACTMAP, ACTR1B, AKAP11, AKAP17A, ALG9, ALPG, ANTXRL, ANXA4, AP3M2, ARF6, ARL4A, ASB17, ATL3, B4GALT1, BBS1, BCL2L13, BMERB1, BRINP1, BSX, C12orf60, C6orf136, C6orf62, CA2, CAB39, CADPS, CAMK2B, CAP1, CAP2, CARNS1, CBY2, CCDC43, CCL5, CD24, CD81, CDC42EP5, CEP170, CEP20, CHIC2, CLIC1, CLIC2, CNN3, COL1A1, COL4A1, COL4A2, COL4A6, CSF2, CT83, CUEDC1, CUL4A, CYFIP1, DDX43, DIS3L, DNER, DNMBP, DPRX, DPYSL5, DVL2, DYNLT1, ECRG4, EFR3A, EIF4A1, EIF4A3, EXOSC6, F2RL1, FABP6, FAM13B, FAM178B, FBXO38, FGF11, FIBP, FN1, FUT3, FYB2, GLS, GNAL, GNG13, GNL3L, GNMT, GPM6B, GPR45, GREB1, GRSF1, H1-2, H1-5, H3-5, HABP4, HLA-DPA1, HLA-DPB1, HMGCR, HNRNPUL2, HS3ST3A1, HSD17B10, ICAM2, ICAM5, IDUA, IFIT1, IGIP, INPP1, ITGB1, KCNA10, KCNE1, KLHL6, LCN6, LOC102723475, LRP5, MAPRE3, MBNL3, MCMBP, MIPEP, MLPH, MLXIP, MOK, MPP3, MRPL45, NAPG, NAV2, NCOA4, NEK4, NHP2, NID1, NMNAT1, NOVA2, NPDC1, NPPB, NUP42, NUTF2, OGA, OR51B6, OR51I2, OR51M1, OR9H1, OSTN, P3R3URF-PIK3R3, PCDH10, PCSK7, PGAP2, PHYHD1, PITPNM3, PLAAT4, PLIN4, PLPP1, POLK, PPM1E, PRKD1, PRRT2, PRSS23, PSMA4, PSMB4, PTGDS, PTPRG, R3HDM4, RAB33B, RAB44, RACK1, RARG, RASL10B, RHOC, RIPPLY1, RNF138, RP1L1, RPL35, RPS19, RPS2, RPS4X, RPS9, RPSA, SCN10A, SCUBE2, SEL1L2, SERBP1, SESN1, SFRP1, SLC2A3, SLC30A7, SLC35F2, SLC41A2, SLC4A7, SMARCA1, SNAI2, SNRPF, SPANXN5, SPATA31C2, SPG11, SPPL2A, SPTSSA, SQLE, SRRD, SSR4, ST8SIA5, STS, SYNGR3, TAF3, TAGLN2, TCF3, TDRD9, TFPI, TLCD3A, TM4SF4, TMEM106B, TMEM183A, TMEM86A, TOMM22, TRIM41, TTC1, TUBA3D, UBA1, UBE2Q2, UBE3B, UCHL1, WRN, YBX1, ZBTB47, ZDHHC7, ZFP1, ZNF208, ZNF497, ZNF529, ZNF547, ZNF724, ZNF791, ZNF821, ZNF84

Column: Table2.XLSX-Heart-Symbol
Genes (226): ABCE1, ABHD1, ACADL, ACKR5, ACTMAP, ACTR1B, AKAP11, AKAP17A, ALG9, ALPG, ANTXRL, ANXA4, AP3M2, ARF6, ARL4A, ASB17, ATL3, B4GALT1, BBS1, BCL2L13, BMERB1, BRINP1, BSX, C12orf60, C6orf136, C6orf62, CA2, CAB39, CADPS, CAMK2B, CAP1, CAP2, CARNS1, CBY2, CCDC43, CCL5, CD24, CD81, CDC42EP5, CEP170, CEP20, CHIC2, CLIC1, CLIC2, CNN3, COL1A1, COL4A1, COL4A2, COL4A6, CSF2, CT83, CUEDC1, CUL4A, CYFIP1, DDX43, DIS3L, DNER, DNMBP, DPRX, DPYSL5, DVL2, DYNLT1, ECRG4, EFR3A, EIF4A1, EIF4A3, EXOSC6, F2RL1, FABP6, FAM13B, FAM178B, FBXO38, FGF11, FIBP, FN1, FUT3, FYB2, GLS, GNAL, GNG13, GNL3L, GNMT, GPM6B, GPR45, GREB1, GRSF1, H1-2, H1-5, H3-5, HABP4, HFE, HLA-DPA1, HLA-DPB1, HMGCR, HNRNPUL2, HS3ST3A1, HSD17B10, ICAM2, ICAM5, IDUA, IFIT1, IGIP, INPP1, ITGB1, KCNA10, KCNE1, KLHL6, LCN6, LRP5, MAPRE3, MBNL3, MCMBP, MIPEP, MLPH, MLXIP, MOK, MPP3, MRPL45, MT-CYB, NAPG, NAV2, NCOA4, NEK4, NHP2, NID1, NMNAT1, NOVA2, NPDC1, NPPB, NUP42, NUTF2, OGA, OR51B6, OR51I2, OR51M1, OR9H1, OSTN, PCDH10, PCSK7, PGAP2, PHYHD1, PITPNM3, PLAAT4, PLIN4, PLPP1, POLK, PPM1E, PRKD1, PRRT2, PRSS23, PSMA4, PSMB4, PTGDS, PTPRG, R3HDM4, RAB33B, RAB44, RACK1, RARG, RASL10B, RHOC, RIPPLY1, RNF138, RP1L1, RPL35, RPS19, RPS2, RPS4X, RPS9, RPSA, SCN10A, SCUBE2, SEL1L2, SERBP1, SESN1, SFRP1, SLC2A3, SLC30A7, SLC35F2, SLC41A2, SLC4A7, SMARCA1, SNAI2, SNRPF, SPANXN5, SPATA31C2, SPG11, SPPL2A, SPTSSA, SQLE, SRRD, SSR4, ST8SIA5, STS, SYNGR3, TAF3, TAGLN2, TCF3, TDRD9, TFPI, TLCD3A, TM4SF4, TMEM106B, TMEM183A, TMEM86A, TOMM22, TRIM41, TTC1, TUBA3D, UBA1, UBE2Q2, UBE3B, UCHL1, WRN, YBX1, ZBTB47, ZDHHC7, ZFP1, ZNF208, ZNF497, ZNF529, ZNF547, ZNF724, ZNF791, ZNF821, ZNF84

Column: Table2.XLSX-Kidney-Ensembl
Genes (164): A2M, AASDH, ACVR2A, ALPI, APOC3, ARID4A, ARL16, ARSF, ARSL, ATAD3A, ATG14, BIVM, BLZF1, C7, C8orf74, CAPN3, CCDC146, CCDC198, CCP110, CD99, CDK1, CEP112, CFH, CHMP5, CISH, CLK4, COL4A5, CPN2, CPNE6, CREBRF, CSF2RA, CSTF3, DCTPP1, DENND4C, DHX40, DIAPH2, DNAJB14, DNALI1, DUT, EIF6, EPB41L2, FAM111A, FTCD, GABRB3, GEMIN8, GMPPB, GOLT1A, GPAM, GSTA1, GSTA2, H2AC6, H2BC5, HLTF, HNRNPDL, HNRNPH3, IFT74, KBTBD7, KLHL28, KRCC1, LGALS4, LMBRD2, LOC102724428, LUC7L3, LUM, MAT2B, MBOAT2, MED7, MIS18BP1, MLXIPL, MNAT1, MRPL52, MS4A7, MZT1, NME5, NR2C1, NSUN7, OAS2, ODAD4, OMA1, PCK2, PCM1, PDCD4, PFDN5, PHAX, PHIP, PM20D1, PNISR, POMC, PURA, PYCARD, RBM43, RDH11, RECK, REV1, RHBDD2, RNASE1, RNF166, RNF20, RNF214, RPS4X, RSRP1, SAMD4A, SAR1A, SIK1, SIRT5, SLC22A12, SLC22A4, SLC40A1, SLC5A10, SMARCA1, SMC1A, SNRPN, SNURF, SPATA7, STAG1, STAT1, TAF1D, TAGLN3, TAPT1, TCEAL8, TG, THUMPD1, TIA1, TLR3, TM6SF2, TMEM35B, TRMT1L, TTC14, TUBE1, TUBG1, USP17L12, USP17L13, USP17L17, USP17L20, USP17L24, USP17L25, USP17L26, USP17L27, USP17L28, USP17L29, USP17L30, USP17L5, USP8, VCX, VCX3A, VCX3B, XAF1, ZBTB44, ZCCHC2, ZFC3H1, ZNF33A, ZNF429, ZNF430, ZNF493, ZNF514, ZNF561, ZNF606, ZNF626, ZNF630, ZNF680, ZNF700, ZNF875, ZRSR2, ZSCAN26

Column: Table2.XLSX-Kidney-Symbol
Genes (165): A2M, AASDH, ACVR2A, ALPI, APOC3, ARID4A, ARL16, ARSF, ARSL, ATAD3A, ATG14, BIVM, BLZF1, C7, C8orf74, CAPN3, CCDC146, CCDC198, CCP110, CD99, CDK1, CEP112, CFH, CHMP5, CISH, CLK4, COL4A5, CPN2, CPNE6, CREBRF, CSF2RA, CSTF3, DCTPP1, DENND4C, DHX40, DIAPH2, DNAJB14, DNALI1, DUT, EIF6, EPB41L2, FAM111A, FTCD, GABRB3, GEMIN8, GMPPB, GOLT1A, GPAM, GPR75-ASB3, GSTA1, GSTA2, H2AC6, H2BC5, HLTF, HNRNPDL, HNRNPH3, IFT74, KBTBD7, KLHL28, KRCC1, LGALS4, LMBRD2, LUC7L3, LUM, MAT2B, MBOAT2, MED7, MIS18BP1, MLXIPL, MNAT1, MRPL52, MS4A7, MZT1, NME5, NR2C1, NSUN7, OAS2, ODAD4, OMA1, PCK2, PCM1, PDCD4, PFDN5, PHAX, PHIP, PM20D1, PNISR, POLR2J2, POMC, PURA, PYCARD, RBM43, RDH11, RECK, REV1, RHBDD2, RNASE1, RNF166, RNF20, RNF214, RPS4X, RSRP1, SAMD4A, SAR1A, SIK1, SIRT5, SLC22A12, SLC22A4, SLC40A1, SLC5A10, SMARCA1, SMC1A, SNRPN, SNURF, SPATA7, STAG1, STAT1, TAF1D, TAGLN3, TAPT1, TCEAL8, TG, THUMPD1, TIA1, TLR3, TM6SF2, TMEM35B, TRMT1L, TTC14, TUBE1, TUBG1, USP17L12, USP17L13, USP17L17, USP17L20, USP17L24, USP17L25, USP17L26, USP17L27, USP17L28, USP17L29, USP17L30, USP17L5, USP8, VCX, VCX3A, VCX3B, XAF1, ZBTB44, ZCCHC2, ZFC3H1, ZNF33A, ZNF429, ZNF430, ZNF493, ZNF514, ZNF561, ZNF606, ZNF626, ZNF630, ZNF680, ZNF700, ZNF875, ZRSR2, ZSCAN26

Column: Table2.XLSX-Liver-Ensembl
Genes (26): CD99, CLSTN2, DBNDD1, DDX3X, EIF1AX, ENO3, EVA1A, GYG2, HDHD2, INMT, KDM6A, KLF10, MAP3K20, MGAT4A, PLEK2, PPP4R4, PUDP, PZP, SULF2, TCEAL3, TIMM23, TLN2, TMEM243, VWCE, WLS, ZRSR2

Column: Table2.XLSX-Liver-Symbol
Genes (25): CD99, CLSTN2, DBNDD1, DDX3X, EIF1AX, ENO3, EVA1A, GYG2, HDHD2, INMT, KDM6A, KLF10, MGAT4A, PLEK2, PPP4R4, PUDP, PZP, SULF2, TCEAL3, TIMM23, TLN2, TMEM243, VWCE, WLS, ZRSR2

Column: Table2.XLSX-Lung-Ensembl; Table2.XLSX-Lung-Symbol
Genes (24): CCDC50, CCL18, CD99, CHDH, EIF1AX, FIGN, FILIP1, KDM5C, KDM6A, KYNU, NFIA, NPL, OFD1, PNPLA4, PRKX, PUDP, RERG, RPS4X, SMC1A, STS, TMEM92, TXLNG, ZNF678, ZRSR2

Column: Table2.XLSX-Thyroid-Ensembl
Genes (126): ACTB, ACTG1, ADAM22, ADD3, ANKRD7, ASF1A, ASXL1, ATF5, ATM, ATP5F1C, C8orf88, CADM2, CCL28, CEP70, CFAP70, CFAP91, CFLAR, CHRM3, CLU, CMC4, CMTM4, COX5B, COX7C, CPM, CRBN, CSH2, CYB5A, CYB5D1, CYP2C9, CYP4V2, DCUN1D1, DDX3X, DTWD1, DUSP4, EHD1, EIF3B, EIF3M, ENPP5, ETS2, ETV1, FAM162A, FAM204A, FAM20A, FAS, FCRL5, FYN, GH1, GREM1, GRIK2, HDGFL3, HIBCH, HTATIP2, IDH2, IFT25, IFT56, ISCA1, KBTBD7, KIAA0040, LPCAT2, MALSU1, MARCKS, MDH1B, MED7, MFAP3L, MMP16, MOB3B, MRO, MTCP1, MTERF2, MTHFD2L, MYO5B, NDUFA6, NEDD9, NENF, NF1, NIPSNAP3B, NKAPD1, NR2C1, NTPCR, NUDT16, PDE1A, PFDN4, PLA2G12A, PLEKHA1, PLN, PLXNC1, PTN, PTPRR, PUDP, RAB11FIP1, RHCE, RNF180, RNF213, RPS4X, SF3A1, SLC25A14, SLC26A7, SLC35F5, SLC49A4, SLFN5, SMARCA4, SNX22, SVIP, TBC1D8B, TDRP, TLE3, TMEM106B, TMEM14B, TMEM171, TMEM182, TMEM245, TMEM67, TPT1, TRIM2, TUBB, UQCRB, UTP23, VSIG2, WDR72, WDR91, ZBED11, ZFX, ZNF260, ZNF639, ZRSR2, ZYG11B

Column: Table2.XLSX-Thyroid-Symbol
Genes (125): ACTB, ACTG1, ADAM22, ADD3, ANKRD7, ASF1A, ASXL1, ATF5, ATM, ATP5F1C, C8orf88, CADM2, CCL28, CEP70, CFAP70, CFAP91, CFLAR, CHRM3, CLU, CMC4, CMTM4, COX5B, COX7C, CPM, CRBN, CSH2, CYB5A, CYB5D1, CYP2C9, CYP4V2, DCUN1D1, DDX3X, DTWD1, DUSP4, EHD1, EIF3B, EIF3M, ENPP5, ETS2, ETV1, FAM162A, FAM204A, FAM20A, FAS, FCRL5, FYN, GH1, GREM1, GRIK2, HIBCH, HTATIP2, IDH2, IFT25, IFT56, ISCA1, KBTBD7, KIAA0040, LPCAT2, MALSU1, MARCKS, MDH1B, MED7, MFAP3L, MMP16, MOB3B, MRO, MTCP1, MTERF2, MTHFD2L, MYO5B, NDUFA6, NEDD9, NENF, NF1, NIPSNAP3B, NKAPD1, NR2C1, NTPCR, NUDT16, PDE1A, PFDN4, PLA2G12A, PLEKHA1, PLN, PLXNC1, PTN, PTPRR, PUDP, RAB11FIP1, RHCE, RNF180, RNF213, RPS4X, SF3A1, SLC25A14, SLC26A7, SLC35F5, SLC49A4, SLFN5, SMARCA4, SNX22, SVIP, TBC1D8B, TDRP, TLE3, TMEM106B, TMEM14B, TMEM171, TMEM182, TMEM245, TMEM67, TPT1, TRIM2, TUBB, UQCRB, UTP23, VSIG2, WDR72, WDR91, ZBED11, ZFX, ZNF260, ZNF639, ZRSR2, ZYG11B

Column: Table1.XLSX-Bladder-Ensembl; Table1.XLSX-Bladder-Symbol
Caption: all other genes. Here we supply the adjusted p-values for all three analyses (Tables **S1**)  Differential gene expression analysis between males and females in each tissue, including the sex chromosomes. A list of differentially expressed genes between sexes in each tissue with all the chromosomes included in the analysis. A fold change > 0 indicates the gene is expressed more highly in males and a fold change < 0 indicates the gene is expressed more highly in females  Click here for additional data file
Genes (10): EIF1AY, KDM5C, KDM5D, KDM6A, NLGN4Y, TBL1Y, TMSB4Y, USP9Y, UTY, ZFY

Column: Table1.XLSX-Nucleus_Accumbens-Ensembl
Genes (246): ABCD4, ABCG2, ACADVL, ACO1, ACTL6B, ACTN2, ADAMTS1, ADCY2, ADD2, AGK, AHCYL1, AKAP13, ANKLE2, ANXA2, AP1G2, APLNR, AQP1, AQP4, ARHGAP29, ARHGDIB, ASMTL, ATP2B2, BDH2, BGN, C1R, C1S, CACNA2D3, CALB1, CAMKK2, CAT, CAV1, CD163, CD34, CD44, CD63, CD99, CEP164, CFI, CHI3L1, CIB1, CLDN5, CLU, COL11A1, COL1A2, COL4A2, COL4A5, COL6A1, COLEC12, CP, CRYM, CSGALNACT1, CTBS, CTSA, CX3CL1, CYB5R3, CYFIP1, CYP1B1, CYRIA, DBP, DCN, DDX3X, DDX3Y, DEF8, DEPP1, DGKB, DGKI, DPYD, DPYSL3, DTNA, ECHDC2, EFEMP2, EFHC2, EIF1AY, ELP4, EMCN, EMP2, ENC1, EPHX1, ERBB4, ETV5, EXTL3, FAM107A, FAS, FCGR3B, FLCN, FLT1, FN1, FSTL1, GABRB3, GABRD, GABRG2, GAD2, GFAP, GNG7, GYG2, HAPLN1, HELZ, HIC2, HIVEP2, HLA-A, HLA-F, HLA-G, HMG20B, HSDL2, HSPB8, ID1, ID3, IDH1, IFITM1, IFITM2, IFITM3, IGFBP7, IL13RA1, INPP5E, IQGAP1, ITGA7, ITGB4, ITPKB, KCNAB1, KCNAB2, KDM5D, KDM6A, LAMC1, LARGE1, LEPR, LGALS3, LGALS3BP, LIMK2, LRIG1, LRP10, LY96, LYN, LYVE1, MAD2L1BP, MAPKBP1, MECOM, MGP, MICAL3, MLC1, MS4A4A, MYL9, NEDD4L, NEK9, NELFCD, NGLY1, NLGN4Y, NNAT, NOTCH3, NRXN3, NUP93, OPRK1, PCP4, PDE10A, PDE2A, PDE4DIP, PDLIM2, PECAM1, PENK, PHF11, PLAAT4, PLCL2, PLCXD1, PLSCR1, PLSCR4, PLTP, PLXNB2, PMP2, PNPLA4, POLA1, PPP1R1A, PPP2R5D, PPP3R1, PRKX, PRMT8, PSMC3, PTP4A1, PUDP, RAB29, RALGDS, RARB, RASGRP2, RFK, RGS14, RGS2, RGS4, RNASE4, RO60, RPS4Y1, S100A11, S100A12, S100A8, S100A9, SCPEP1, SCRG1, SERPINA1, SERPINA3, SERPING1, SEZ6L2, SF1, SLC16A1, SLC1A3, SLC24A3, SLC25A6, SLC26A2, SLC48A1, SLCO2B1, SMC1A, SRGN, ST8SIA3, STAT3, STK3, STK38, SUCLG2, SYNGR2, TAGLN, TAGLN2, TAGLN3, TBC1D2B, TCF7L2, TGFBR2, TGM2, TIMP1, TM4SF1, TMBIM1, TMEM176B, TNFRSF25, TNS1, TRIM22, TRIOBP, TSPO, TULP3, TUSC3, TXNIP, TYK2, UGGT2, USP9Y, UTY, VIM, VSIG4, VWF, WASF2, WHRN, WNK1, YWHAZ, ZNF292, ZNF451

Column: Table1.XLSX-Nucleus_Accumbens-Symbol
Genes (257): ABCD4, ABCG2, ACADVL, ACO1, ACTL6B, ACTN2, ADAMTS1, ADCY2, ADD2, AGK, AHCYL1, AKAP13, ANKLE2, ANXA2, AP1G2, APLNR, AQP1, AQP4, ARHGAP29, ARHGDIB, ASMTL, ATP2B2, B2M, BDH2, BGN, C1R, C1S, CACNA2D3, CALB1, CAMKK2, CAT, CAV1, CD163, CD34, CD44, CD63, CD99, CEP164, CFI, CHI3L1, CIB1, CLDN5, CLIC1, CLU, COL11A1, COL1A2, COL4A2, COL4A5, COL6A1, COLEC12, CP, CRYM, CSGALNACT1, CTBS, CTSA, CX3CL1, CYB5R3, CYFIP1, CYP1B1, CYRIA, DBP, DCN, DDX3X, DDX3Y, DEF8, DEPP1, DGKB, DGKI, DPYD, DPYSL3, DTNA, ECHDC2, EFEMP2, EFHC2, EIF1AY, ELP4, EMCN, EMP2, ENC1, EPHX1, ERBB4, ETV5, EXTL3, FAM107A, FAS, FCGR3B, FLCN, FLT1, FN1, FSTL1, GABRB3, GABRD, GABRG2, GAD2, GFAP, GNG7, GYG2, HAPLN1, HELZ, HIC2, HIVEP2, HLA-A, HLA-B, HLA-C, HLA-E, HLA-F, HLA-G, HMG20B, HSDL2, HSPB8, ID1, ID3, IDH1, IFI27, IFITM1, IFITM2, IFITM3, IGFBP7, IL13RA1, INPP5E, IQGAP1, ITGA7, ITGB4, ITPKB, KCNAB1, KCNAB2, KDM5D, KDM6A, LAMC1, LARGE1, LEPR, LGALS3, LGALS3BP, LIMK2, LRIG1, LRP10, LY96, LYN, LYVE1, MAD2L1BP, MAPKBP1, MECOM, MGP, MICAL3, MLC1, MS4A4A, MYL9, NEDD4L, NEK9, NELFCD, NGLY1, NLGN4Y, NNAT, NOTCH3, NRXN3, NSG1, NUP93, OPRK1, PCP4, PDE10A, PDE2A, PDE4DIP, PDLIM2, PECAM1, PENK, PHF11, PLAAT4, PLCL2, PLCXD1, PLSCR1, PLSCR4, PLTP, PLXNB2, PMP2, PNPLA4, POLA1, PPP1R1A, PPP2R5D, PPP3R1, PRKX, PRMT8, PSMB8, PSMB9, PSMC3, PTP4A1, PTPRC, PUDP, RAB29, RALGDS, RARB, RASGRP2, RFK, RGS14, RGS2, RGS4, RNASE4, RO60, RPS4Y1, S100A11, S100A12, S100A8, S100A9, SCPEP1, SCRG1, SERPINA1, SERPINA3, SERPING1, SEZ6L2, SF1, SLC16A1, SLC1A3, SLC24A3, SLC25A6, SLC26A2, SLC48A1, SLCO2B1, SMC1A, SRGN, ST8SIA3, STAT3, STK3, STK38, SUCLG2, SYNGR2, TAGLN, TAGLN2, TAGLN3, TBC1D2B, TCF7L2, TGFBR2, TGM2, TIMP1, TM4SF1, TMBIM1, TMEM176B, TNFRSF25, TNS1, TRIM22, TRIOBP, TSPO, TUBB, TULP3, TUSC3, TXNIP, TYK2, UGGT2, USP9Y, UTY, VIM, VSIG4, VWF, WASF2, WHRN, WNK1, YWHAZ, ZNF292, ZNF451

Column: Table1.XLSX-Amygdala-Ensembl; Table1.XLSX-Amygdala-Symbol
Genes (14): ABCG2, CD99, DDX3Y, EIF1AY, FLT1, KDM5D, KDM6A, NLGN4Y, PLCXD1, PRKCH, PROM1, RPS4Y1, USP9Y, UTY

Column: Table1.XLSX-Cerebellum-Ensembl; Table1.XLSX-Cerebellum-Symbol
Genes (73): ADCY1, AKAP17A, ASMTL, ATP11C, AVPI1, CD24, CD99, COMP, CT45A10, CT45A3, CYP39A1, DDX3X, DDX3Y, DHRSX, DMAP1, EIF1AY, EIF3B, FAM24B, GCSAML, GLDC, GPR83, H3-3A, HAND2, HSFY1, HSFY2, IFNE, IL1RAPL1, ING2, KCNMA1, KDM5C, KDM5D, KDM6A, LDHA, LINGO4, LRRC3B, MAL2, NLGN4Y, NLRP2, NMNAT3, PCSK9, PDE1A, PIN4, PIWIL2, PLCXD1, PLS1, POTEM, PPARD, PUDP, RAB11FIP2, RET, RPRML, RPS4X, RPS4Y1, RPS4Y2, SCRT2, SLC17A7, SLC25A6, SMPDL3B, SNCA, SON, SSX2IP, STS, SYN2, TCEAL3, TPM1, USP9X, UTY, WNT2, XBP1, ZBED1, ZBTB16, ZFY, ZRSR2
